Paper: PMC4637266
Gene lists read by software from the paper's tables and supplementary files (Rummagene). Names were converted to human gene symbols, whatever the organism studied; row order is not kept.

Column: v1.xml-Table_2-Cytokine
Genes (5): IL6, IL13, KITLG, IL4, NGF
